Source: Rummagene, which extracts columns of genes from supplementary tables. Genes are given as human symbols even where the study used another organism, and not in the table's order.

Genes (38): ADORA2B, AK4, ANXA2, BNIP3, CFAP61, CLK3, DKK2, ENO1, ENO2, FAM162A, FAM219A, FN1, FOSL2, FUT1, HK2, ITGB8, KDM3A, LRFN4, MAP2K1, MCTP2, MPI, NRN1, PAEP, PDK1, PFKFB4, PFKP, PGK1, PKM, PLIN2, PTGES, RTN4, SLC16A3, SLC2A1, STC2, TMEM234, TPI1, UPP1, WDR73
Column: oncotarget-07-23801-s006.xlsx-Supplementable_table_S5-Unnamed_1
Caption: involved in glycolysis, as predicted by Gene Set Enrichment Analysis (GSEA) (Figure 2D and **Supplementary Table S5**)

Paper: PMC5029664
